Paper: PMC6789184
Source: Rummagene, which extracts columns of genes from supplementary tables. Genes are given as human symbols even where the study used another organism, and not in the table's order.

Column: WJSC-11-578.nxml--Mutations_at_gene
Caption: disease. The majority of the mutations are autosomal dominant and are located in the COL**1**  Mouse models developed for OICOL1A1/2IFITM5SERPINF1CRTAPLEPRE1PPIBSERPINH1FKBP10OSXBMP1Tric-bWNT1CREB3L1
Genes (10): BMP1, CREB3L1, CRTAP, FKBP10, IFITM5, P3H1, PPIB, SERPINF1, SERPINH1, WNT1
